Paper: PMC12822184 (part 1 of 4)
Gene lists read by software from the paper's tables and supplementary files (Rummagene). Names were converted to human gene symbols, whatever the organism studied; row order is not kept.

Column: 13046_2025_3586_MOESM1_ESM.xlsx-Intersection-760_genes-Table-3_Genes_commonly_upregulated_and_downregulated_in_both_resistant_cell_lines
Genes (623): RRM2, LRATD2, SSH1, PCNA, CDC6, GINS1, ATAD2, CCNE1, NCAPH2, AMOT, DLGAP1, CAPN5, RIBC2, ATP5MC1, TMEM265, PCDHB9, PRSS33, FAM111A, LRRC32, PSTPIP1, TNXB, WIPI1, CACNA1E, RAD54L, HASPIN, WNT10A, CEL, INSIG1, PLCB1, MYBL2, SCD, TMEFF1, NRG4, SPRY1, SPRY4, LIPG, LAMP3, BRCA1, POLA2, CCDC33, HMGCS1, PBXIP1, MTHFR, F10, EME1, FANCD2, GPRASP3, LRMDA, CD68, MAPT, CYP4F3, MCM5, TEDC2, FAM78A, DHCR7, CA14, E2F7, CHAF1B, CEACAM21, POLD3, SAA1, MGLL, TNFRSF19, TERT, CDKN2C, NOTUM, HID1, GEN1, CACNG6, LIN54, CTH, SATB2, RNASEH2A, PATJ, PDZD2, CPA4, PTPRG, SHCBP1, CHN2, MAML2, CMBL, DHRS11, DUSP6, CACNA1S, ATP12A, CENPU, MND1, RAET1L, ARL4A, KLK11, GMNN, TCP11L2, GOLGA6D, CEMP1, BMP6, KRT5, MSMO1, TMEM61, PRIMA1, RASA4, OLFM2, PRRX1, GPER1, HROB, BRIP1, PDSS1, CYP24A1, BDKRB2, PTP4A3, ACOX2, KRT81, SMC2, PPP1R1B, GNG11, CCN3, GPA33, ST6GAL1, TUBB4A, KDM6B, THAP10, STC2, GAL, NMU, SLC38A2, AUH, SLC16A9, HAS2, SPC25, SPC24, TNFRSF10C, ANO4, DTYMK, SHC2, PPARA, PRTN3, HCN4, ARSG, CENPW, MCF2L, SAT1, FAAH2, SHD, GINS2, KRT13, GNG7, APOL2, FLRT1, PKMYT1, KLF7, NUAK1, RFC5, KRT6A, KRTAP3-1, FANCG, IL21R, MCM10, EGR2, CCN1, PRUNE2, AQP3, KLK10, RPS6KA2, OXCT1, PAQR6, IQGAP3, HSPE1, RFC2, CYP26A1, FGD3, UBE2T, SRPX2, SLC45A1, AKAP6, HBE1, ISM1, UPK3B, CHAF1A, BAHCC1, IFITM10, PRR15, QPRT, RAB9B, EMP1, CLIC5, LCN2, RECQL4, SLC2A1, TRAIP, FGF19, FBXL20, COMMD4, POP5, ZNF391, XRCC2, MYH7B, STRC, PIDD1, TRPV6, RGS5, CENPI, KLHL24, RANBP1, CACNA1H, ENC1, EPAS1, NFASC, BMERB1, SKA1, DOCK11, SLC6A16, ANXA8L1, RGS9, MVD, SUV39H1, FANCI, GOLGA6C, CYSRT1, NXPH3, ESM1, MROH7, KRT15, CXCR6, ADAMTSL2, KIRREL2, HSPH1, XYLT1, TSC22D1, CCDC34, MEGF6, ZWILCH, C5orf34, ARRDC4, ALDOC, CDC42EP5, MYBL1, GPRIN2, ACTL8, MAP1LC3B2, LTK, HSD11B1L, TUBB2A, PRICKLE2, CMPK2, PDE11A, KIF21B, PAQR8, CDC45, MT1X, TSC22D3, SMYD3, BOLA3, DTL, KLF12, SKA3, PRKAR2B, DKK3, FGF9, CTPS1, NREP, MINDY4, COL6A3, SLCO4C1, ASF1B, SUSD4, BACH2, CTSO, ZNF695, SPTSSB, UBE2C, MCM8, DBF4B, XYLB, NTNG2, EPSTI1, MCM2, C3, SYT7, BMF, PHLDA1, CLSPN, KLK7, SMIM14, PADI1, ESAM, EGR3, MILR1, PIF1, AGPAT4, FGFBP3, RASSF2, CACNA1C, FBXW10B, GAL3ST1, DSN1, PPIH, CCDC146, SLC5A1, TUBA4A, DISP2, ANK1, SLC1A2, DEPTOR, SOX4, TEX19, SLC4A8, CAB39L, SLC16A14, PSG1, SORBS2, OAS3, SERPINI1, LYPD5, MRC2, COBLL1, RAD51, WDHD1, SLC4A5, GNG2, SLC7A10, P2RX1, MANSC4, CHAC2, FOXM1, CCDC183, IGFN1, UCP2, CENPK, TRAPPC6A, CCNE2, RNASE4, HMGCR, SIVA1, CDK1, NEIL3, MCM4, ABCG1, NUP155, S100P, PTPN22, GRM8, SECTM1, H6PD, NR4A2, ATF3, GRIN3B, TRIM73, FANCB, ZNF821, PMEL, SFXN2, PAM, TK1, ZBED2, ZWINT, HELLS, TCOF1, SLC43A3, AKR1C2, TEDC1, PLA2G4C, SLC1A1, EFNA4-EFNA3, EFNA5, CEMIP, CIP2A, KLK5, IGFLR1, HERC6, HMGN2, PROCR, TNFRSF6B, GINS4, RRM1, TTF2, RDM1, RNF125, FYN, PTPRN2, SCN4A, RAB43, DKK4, MYL9, HEY2, TSNARE1, ORC1, GAMT, POLE2, TYMS, MMP11, LGI3, OPN3, RPA3, SNRNP25, RNF128, GDF15, LEMD1, DONSON, PCDHB14, ATXN1, FANCA, LIG1, NTF3, MMS22L, TMTC2, LSM3, KIF24, P2RX7, FAM111B, OIP5, RAB11FIP4, ANXA1, CNTN2, MACROD1, GSTA4, TNNT2, GRB10, NME1, IGF1R, MYC, TPH1, ACVRL1, PARP2, DDX60, KRT17, B3GALT4, RAD51C, HSD17B7, PSMC3IP, SKIDA1, CENPH, ANXA3, PTCH1, RAD51AP1, AURKB, STC1, FBXO5, CLN6, ISLR, POLQ, WDR62, ACBD7, USH1C, KIF26B, LEPR, MACC1, NCAPH, SGK2, EDA, TRAPPC9, MUC2, SNTB1, UBXN11, CYP51A1, NCALD, CGNL1, GADD45B, GDA, BEAN1, YPEL4, ABLIM2, SYNPO, E2F2, C5, ALYREF, FIRRM, CAVIN2, CCDC15, TACSTD2, PLD1, WDR77, SULT2B1, BCL11B, NGFR, ODC1, CALHM3, CHAC1, NOG, SHC4, MELK, MKX, SCART1, ESCO2, PHOSPHO1, BLM, UBR7, MYO15A, ZNF516, IFI30, RAB31, CDKN1C, ABTB1, SYT1, ASNS, BAMBI, WDR76, TMEM40, NECTIN4, SLF1, PSD3, MAD2L1, SATB1, AZIN2, PBX1, KL, CEP55, CENPO, ARSI, INSYN1, SLC2A3, NEMP1, MUC12, KLHL31, GFY, SLC39A8, TCEA3, TSPAN1, OBSCN, RHBG, GSN, ITGA1, LRR1, TRIP13, RASGRP3, AKAP19, SUSD2, SARDH, PLK3, MSX1, RFC3, DHH, VWA5B2, CD33, CLTB, GABRR2, SOSTDC1, NDUFAF8, NCAPG, NSMF, ENTREP2, SORCS2, ATOH8, CCL26, DEPP1, CENPP, RASA4B, TCF19, ZC3H11B, DSC2, PCSK9, CTIF, DNAJC9, TCTA, CLMP, ANXA8, SNPH, RGPD3, KRT39, SERPINE1, ACY3, EXO1, DBH, TMEM158, LDLR, HK2, PADI3, POLR3K, FBF1, PTHLH, DSCC1, GJB3, PRDM16, NTSR1, FEN1, PRIM1, INKA1, ANGPTL2, ARSD, C9orf50, FOXQ1, SERPINA5, ITGAX, HDAC4, PMFBP1, NCAPG2, DACT3, DNAJB4, HAPLN2, E2F8, TONSL, IRS1, C3orf80, IGFL2, COL18A1, KLK8, SERHL2, MAML3, MAFB, TUBA1B, PCLAF, MANEAL, CDCA5, ISG20, A2M, GLDN, KDM7A, DDX11, NFIL3, DDIAS, INHBE, PDGFA, DYNC2I2, ACOXL, ISG15, SC5D, NRXN2, CDT1, KRT86, LRP2, TMEM107, B3GALT5, CENPM, KIF18B, TAF9B

Column: 13046_2025_3586_MOESM1_ESM.xlsx-Intersection-760_genes-Unnamed_1
Genes (625): NGFR, SLC45A1, TEDC1, CXCR6, ATXN1, IGFN1, BAMBI, PMFBP1, SKIDA1, CCDC183, HASPIN, BACH2, LSM3, SNPH, BOLA3, MINDY4, UBE2T, GNG11, WDHD1, TACSTD2, PTHLH, FGF19, SHD, NOTUM, TMEM107, RFC3, F10, NFASC, PAXX, NSMF, CENPW, SMYD3, MND1, FANCI, SERPINE1, CHAC1, NR4A2, ASF1B, HK2, PRIM1, HAPLN2, SHC2, CENPO, MMS22L, TSPAN1, GSN, DONSON, KIF26B, HBE1, CTH, RASSF2, NEMP1, ANGPTL2, CDC42EP5, ZNF391, NCAPH2, FOXQ1, SHC4, RAET1L, ORC1, DBH, MAD2L1, ANO4, NXPH3, SORBS2, SSH1, COL6A3, PAQR6, CD33, GFY, IGF1R, ATAD2, RNF128, AGPAT4, GINS1, TSNARE1, GNG2, MAPT, ENC1, EGR3, MSMO1, MCM2, H6PD, TTF2, ESM1, ABCG1, GSTA4, GPRASP3, DBF4B, OXCT1, AKAP6, SLC7A10, ISM1, AUH, ZBED2, OLFM2, RAD51, HROB, CHAC2, TRAIP, SERHL2, KLF12, PSMC3IP, PPIH, NEIL3, DLGAP1, PAQR8, CCDC34, KRT5, TCP11L2, KRT6A, SOSTDC1, FBXL20, DDIAS, KLK11, FAM78A, KRT86, UBE2C, CDC45, OBSCN, SPRY1, HELLS, FEN1, ZNF695, ARSI, NRG4, KIF21B, CAB39L, POLR3K, CYSRT1, FGD3, WDR77, PLA2G4C, RASA4, ZWILCH, RANBP1, LRATD2, FAM111B, OAS3, ACOXL, USH1C, CCDC146, ACBD7, CCN3, RAB9B, NREP, SKA3, GDF15, DHH, MANEAL, PIDD1, HCN4, CDKN2C, SARDH, ZNF821, TSC22D3, PLD1, GDA, DDX11, TUBB2A, CENPM, HAS2, FANCB, NTNG2, HDAC4, C9orf50, CLTB, LEPR, POLD3, A2M, CHAF1B, AQP3, UBXN11, GPRIN2, CCN1, HERC6, MAFB, MYC, GAMT, XYLB, BRIP1, DKK4, CTSO, MUC2, RAD51C, C3orf80, SLC1A2, PRICKLE2, LAMP3, DEPTOR, GRB10, TCF19, MVD, LCN2, PBX1, MGLL, PTPN22, HMGCS1, PTPRN2, MACROD1, DKK3, GOLGA6C, EMP1, OIP5, SECTM1, KRT39, TCOF1, TNFRSF10C, ABTB1, CDCA5, PSTPIP1, CEP55, LIPG, SNTB1, PTP4A3, SPC25, DISP2, EME1, XRCC2, GRIN3B, NCAPH, CACNA1C, WIPI1, ACOX2, ATP12A, PARP2, CAPN5, ESAM, RGPD3, ANXA8, FLRT1, MMP11, QPRT, NTSR1, NMU, DSCC1, STC1, KLK8, MT1X, GLDN, INHBE, TRIM73, CYP26A1, SPTSSB, CAVIN2, E2F8, SLCO4C1, TUBB4A, VWA5B2, SLC5A1, RNASE4, MAML3, NTF3, ADAMTSL2, ESCO2, DTYMK, CCDC15, RIBC2, PSG1, SATB1, SYT1, TUBA1B, FANCD2, CCNE1, BMP6, PCNA, NUP155, DNAJC9, ITGA1, FGF9, MYH7B, LTK, SLC4A8, CYP24A1, KRT81, SLC2A1, TNXB, PRDM16, PMEL, LYPD5, NCAPG, WDR76, TK1, EPSTI1, DTL, UPK3B, SHCBP1, AURKB, CTIF, PSD3, COMMD4, SRPX2, RAB11FIP4, C3, CEACAM21, ST6GAL1, ANK1, KIRREL2, KRTAP3-1, SLF1, PADI3, DHRS11, RNASEH2A, PKMYT1, MCM5, LGI3, TSC22D1, FOXM1, HSPH1, PHOSPHO1, TMEM265, CENPU, TMEM40, THAP10, ISG15, SYT7, BCL11B, CD68, FANCG, EDA, CGNL1, WDR62, PIF1, CDK1, TRPV6, SGK2, B3GALT5, SLC4A5, DYNC2I2, P2RX1, SYNPO, ZWINT, DHFR, MCM4, AZIN2, CDT1, PRRX1, MELK, LIN54, KDM6B, ACTL8, PTPRG, CYP51A1, KRT17, RDM1, TEDC2, KLHL31, LIG1, ALYREF, MYO15A, KDM7A, WNT10A, CIP2A, TMEM158, DOCK11, HMGCR, CENPP, ANXA8L1, PDE11A, TERT, FYN, ACY3, PRR15, FANCA, PDZD2, RNF125, PPP1R1B, GPER1, SERPINI1, CENPK, HID1, ARRDC4, ZNF516, CACNG6, KL, MCM10, NCAPG2, CEMIP, ACVRL1, SULT2B1, EFNA4-EFNA3, CEMP1, SLC43A3, RGS9, SOX4, ARSD, YPEL4, E2F7, RAD51AP1, MAP1LC3B2, BEAN1, DEPP1, SPRY4, LEMD1, HEY2, CA14, SC5D, EXO1, PROCR, CLMP, PHLDA1, GRM8, GAL3ST1, TNFRSF6B, UBR7, FBXO5, OPN3, TRIP13, CLN6, BLM, LRMDA, HMGN2, MILR1, MAML2, S100P, MYBL1, GADD45B, PCLAF, ATP5MC1, ARSG, GJB3, IQGAP3, GMNN, CCL26, BRCA1, HSD11B1L, CALHM3, KRT15, COL18A1, TPH1, RAB31, COBLL1, MACC1, MSX1, SLC16A9, TMEFF1, NOG, SKA1, POLA2, GAL, EPAS1, ALDOC, MEGF6, BMF, TMTC2, IGFL2, GEN1, TRAPPC9, RRM2, PBXIP1, NME1, MCF2L, FIRRM, AKR1C2, LRR1, NDUFAF8, IGFLR1, CMPK2, UCP2, SUSD4, GNG7, TCTA, KLK5, NECTIN4, SLC6A16, PATJ, RGS5, RASA4B, CHAF1A, ITGAX, NCALD, CCDC33, SCN4A, ATOH8, SCD, TUBA4A, MROH7, CMBL, CLIC5, ISG20, PCDHB9, ISLR, NRXN2, MRC2, CACNA1S, RFC5, PRUNE2, RRM1, DDX60, AMOT, SMIM14, CLSPN, INSYN1, ARL4A, RAD54L, SAT1, GPA33, SAA1, KLK10, PLCB1, PPARA, ODC1, PLK3, LRRC32, PCSK9, SLC1A1, TEX19, C5orf34, MANSC4, TYMS, GINS4, CPA4, P2RX7, NFIL3, SPC24, BAHCC1, ASNS, BDKRB2, TCEA3, TRAPPC6A, MKX, KLHL24, KRT13, RASGRP3, INSIG1, FGFBP3, NUAK1, SATB2, DHCR7, KLK7, PCDHB14, SLC39A8, CEL, KIF18B, RAB43, ANXA1, SUV39H1, DUSP6, DACT3, PRKAR2B, XYLT1, SCART1, SMC2, RPS6KA2, PRTN3, CHN2, SLC2A3, MTHFR, MYBL2, APOL2, MUC12, DSC2, STC2, INKA1, SERPINA5, SNRNP25, SUSD2, C5, E2F2, FAM111A, POP5, CENPH, EGR2, TONSL, CYP4F3, B3GALT4, CTPS1, SORCS2, GABRR2, ANXA3, HSD17B7, ENTREP2, CACNA1E, GOLGA6D, PDGFA, EFNA5, MCM8, ZC3H11B, AKAP19, SLC38A2, LRP2, IRS1, CNTN2, IFI30, CENPI, BMERB1, PADI1, SLC16A14, PRSS33, RFC2, CDKN1C, DNAJB4, LDLR, KIF24, POLE2, STRC, SIVA1, IL21R, GINS2, RECQL4, RPA3, TAF9B, FBXW10B, ATF3, PTCH1, DSN1, PAM, POLQ, CDC6, CACNA1H, TNNT2, PRIMA1, KLF7, PDSS1, TMEM61, HSPE1, ABLIM2, FAAH2, FBF1, IFITM10, TNFRSF19, SFXN2, MYL9, CCNE2, RHBG

Column: 13046_2025_3586_MOESM2_ESM.xlsx-GBC-SD-R_vs_GBC-SD-Table-2_Differentially_expressed_genes_between_GBC-SD-R_and_parental_GBC-SD_cells
Genes (1873): IGSF9, CENPM, AQP7, LOC124909439, RASSF2, SHCBP1, SQLE, HDAC9, HSPA12B, NYAP2, CD177, CITED1, FDXR, EDNRA, KLHL30, ATAD3A, TUBA4A, IFI35, CDKAL1, KLK8, BEAN1, GPR19, MYL2, AMBRA1, PHF24, DOCK4, KLF8, CIP2A, MLKL, GLA, KIF24, IRX4, TNNC1, BBS9, EYA4, SKA3, RND1, EFNA5, OR51B2, TANK, AKR1B10, TCF12, LOXL4, FBF1, GABRR2, ZNF608, PCDHGA9, WDR4, YPEL1, PRB1, EXD3, RND3, ST3GAL5, KLK5, HSFX3, KLC4, PRB2, TSPAN1, SGCE, DDX49, CHAF1B, MESP1, MRC2, EBI3, MBOAT1, MCHR2, CXXC4, GNGT1, PLCB1, PLSCR1, TLR5, RRM1, MAGEB17, RAB43, EVL, SCML1, TCF4, CHST11, USP1, ABCG2, ATP6V0A4, NSDHL, SPTSSB, HBG2, LOC122539214, NCAPH, MEX3B, GNG11, C20orf204, TAF9B, SOX9, ACSL1, DACH1, PDSS1, C5, LASP1NB, RIMKLB, RECQL4, SFXN4, PRIM1, PCDHA1, HMGCS1, ITIH5, HPCAL4, TBX21, CRYBG3, CCR1, GRAMD2A, NR4A1, TMEM171, CCDC15, HES4, P3H2, CYTH2, SDC3, REXO5, TMEM170B, CHRNB4, ITGA1, SLC2A14, MLPH, COL11A1, H1-2, NAALADL2, TRO, F3, PLCD1, PTHLH, WDR43, MYBL2, PTK6, HPRT1, CD74, FRMD5, WDR97, SPP1, ARL15, ZNF695, NXPH3, CD68, ABLIM2, SLCO4C1, ZNRD2, MCM8, MSX1, SHF, CGB2, NTNG2, CD164L2, NFIA, TPRG1, BST2, PHGR1, OVOL2, EDAR, ODAM, PTCH1, PIDD1, GINS1, METTL9, TNFRSF6B, SPIB, KRT9, DEPTOR, SYNDIG1L, CXCR6, KRT16, C8orf44-SGK3, WNT4, PRF1, CBR3, ITGB3, TRABD2B, RAPGEF4, DSTYK, CCDC71L, CLN6, INSIG1, RCAN2, PRG2, STAB1, SLC35G2, DTYMK, MAFB, TRAPPC6A, FAAH2, ZFHX2, LAS1L, CCDC61, BDH2, FRAT1, ASTL, PSCA, GOLGA6D, EPHB2, SLC4A5, RASSF4, TSNARE1, AFAP1L2, DCDC2B, PRR15, SLC16A7, FBXO4, SKOR1, EPSTI1, TNFSF15, COL4A6, IGFL1, PAAF1, PRSS33, TSPAN2, RPA3, SFN, ALPL, WDR76, IGFL2, GRAMD1B, PDX1, TNFRSF1B, CACNA1C, FLT4, S100A5, ALG3, STK17A, PRUNE2, MYO3B, CAPS2, XRCC2, UNC13D, PPCDC, MYL9, TENM2, GLIS1, SESN1, SLC5A1, ARRDC4, NR2F1, CYSRT1, GPC2, LSS, TIGD1, C3orf80, FDX2, PRDM16, ZWINT, CRACD, WNT6, IL17RB, CDC6, CLDN2, ALPP, RNF122, SHANK1, CENPU, TGFBR3L, ATAD3B, CHAT, AASS, INPP5F, AKR1C2, GBP1, MAP4K1, SC5D, USP26, FLRT1, UPK2, DISC1, HLA-DQA1, OBSCN, ZNF648, LDLRAD3, KRT7, BTBD3, COL25A1, PLD1, RD3, RAB31, PCDHA10, SPMIP4, ITGAX, POGLUT3, SCUBE1, PROCR, CARF, NCAPG2, PARM1, RUNDC3B, NTF3, ATP2A1, FSD1, SECTM1, INHBE, CEP55, PPP1R1A, HSDL2, METTL8, ABHD12B, GUCA1C, CLIC5, ABCA12, LRG1, PITX3, OLFML2B, ANXA8L1, PLPP7, BHLHA9, TCN1, CCN3, ADCYAP1R1, HS3ST1, KLHL31, IER5L, TBC1D2, FIRRM, CTSS, GCNT3, MITF, DLL1, SUV39H1, RAB40B, KLHL35, HSD17B8, CENPI, TECTA, ALDH3B1, EXTL1, PIK3CD, FGFBP3, GLUL, RPS6KA2, TMEM126A, ANO7, TSPAN7, MAP3K5, PSMG1, CAPN6, A2M, PRPS1, DBH, ZNF268, KRT6A, TRAIP, NTS, IFRD2, GFY, PXDN, DKK1, FGF2, VTN, CDT1, ARSJ, SFR1, RBKS, HOXB2, CTRL, CARMIL1, PAQR8, ROCK2, RASA4, PDE7B, ZNF20, TBXAS1, NBEA, ARHGAP29, FBXO10, AVPR1A, SERPINB7, HAS3, EGF, ZPLD1, CNTRL, MARCHF1, HMGCR, ADORA2B, TEX19, MXD4, TPH1, OAS3, PTPRR, TIPE1, NTSR1, GSTA2, GALNT5, P2RY6, BMERB1, TUBB2A, NSMF, TACSTD2, RBM15B, SHD, LRIT3, FXYD5, SKA1, SERTAD4, CALHM5, COL1A1, TMEM266, FGF1, TCF19, SYT1, PTGES, ZCCHC12, PPP2R3A, PTRH1, UQCC5, NEMP1, TRIM14, SHC3, CST1, PBXIP1, LCN2, RHBG, APOL2, VASH2, SNRNP25, NOP56, CMKLR1, NLGN2, CFAP58, MEGF8, PRODH, SLC4A8, PRICKLE2, FBXW10, VAMP5, SLC6A20, TBC1D16, GEN1, EFHD1, LRRN4, KIF12, LRRC32, LAD1, NINL, HSPD1, SNED1, GRB10, CEBPD, IQCC, RBM20, HLA-DQB1, RFC4, DLGAP1, DBNDD2, LAMP3, MYH7B, ANKRD1, CCDC40, C9orf50, COL17A1, CORO7, NDUFAF8, DDN, SATB1, PCDHB10, FUT3, EREG, ITGA7, CHN2, RFC3, ALDOC, MAFA, RASD2, TLR3, TNXB, FOXO3B, IRAG2, POLD3, MCM5, CELF5, ETV1, GPER1, LIMD2, VAX2, CTPS1, NAV1, NOL6, CYP46A1, FAM117B, DYRK1B, USH1C, DISP2, ERV3-1, IL21R, SAMD5, KRT39, FIGNL2, SPATA31A6, NR2C2AP, CORO2B, HSPE1, YAP1, TSHZ1, NOG, IL20RA, ENOSF1, E2F7, EBF4, MAD2L1, EEF1AKMT4, SERPINE1, MANEAL, CA2, CCNP, TC2N, ESAM, NCOA2, ERN2, DOCK11, SERPINB2, DDX11, CACNA1S, MAPK10, KRT13, E2F2, CEP152, LMOD1, GCSAM, DNAJC9, ATP8B3, GAS7, BMP6, KLK11, ULK1, XYLT1, BLVRB, CCDC33, RGS4, SLC1A1, SSC4D, APOL3, DHRS11, DSCC1, PDE4D, SULT2B1, MFGE8, AREG, TP53INP2, FBN2, CTIF, ZNF80, KLK10, KCTD12, NHLH1, ZNF239, LHPP, TRMT61A, CTNNA2, CHAC1, CTSK, CIITA, FOS, STC1, MSMO1, SLC39A12, E2F8, FRMPD2, BRCA1, URM1, RIOX1, PCDHGB7, PCDHB11, ABLIM3, GSTA1, DAPP1, ACOXL, RNF43, CHD5, EFNA4-EFNA3, MND1, ODC1, PCDHGA10, ZNF280D, LIN54, LRP2, CD79B, TAF4B, DYNLT3, MCM2, TMEM132A, ALOX15, KRTAP4-7, TFAP4, DBF4B, BTG3, HROB, CHST1, RBM46, TNNI1, PSG4, ZFP30, POLE2, TIMM21, B3GALT5, PPARA, ADCY5, FAM111B, TMEM53, RUFY4, ARHGAP24, FBXO32, WNT16, FHL2, HMCN1, ALOX15B, RAB9B, DCLK1, NEIL3, NWD2, PHETA1, SNAP91, TESK2, ALYREF, CYTH3, SCART1, ADAM19, AKR1C1, FGF9, MMEL1, CACNB2, GPAT2, GABARAPL1, ESCO2, CCDC177, TSC22D1, PLEKHA4, DTL, ASF1B, IGFBP6, PRDM8, CDCA5, DEPP1, ANXA3, FCHSD1, RASGEF1C, PARP8, PADI1, WLS, MDFI, F10, CD19, MSI2, PNPO, AKAP6, PRR36, RDH10, MDFIC, PSMB10, RNASE4, HUNK, AQP7B, BTBD2, SSBP3, DNAJC18, HSD11B1L, CPS1, SCD, TMTC1, DNAJC12, PLEKHB1, ACP3, LY6D, RERE, MARCHF4, TREH, KIF3C, HGFAC, ZCWPW1, POLA2, CCR9, ADAMTS6, IQGAP3, MYO10, CSRNP3, ALPG, RARRES2, NYAP1, ARL4A, BTG2, MTHFD1, ASCL5, SHC4, IGFLR1, NKD2, ZNF697, MB21D2, ZFYVE28, MANSC4, SH2D5, MGAM2, FANCA, LETMD1, IFI27, PBX1, MZT2A, UTP4, CYTH4, ORC1, GRM8, CXCR2, ZNF350, SPRY2, ORC3, POC1B-GALNT4, INKA1, KLK7, TRPM5, OGDHL, TM7SF2, EVA1A, NDUFAF6, ARHGAP18, PLK3, INPP5D, TPTEP2-CSNK1E, ZDHHC20, PTGS1, PHLDA1, ENTREP2, GRIP1, TENM3, CDON, ADGRV1, WDR77, GFRA2, H2BC21, IFI30, SLC27A2, ABCA13, MARCHF3, ARMH4, PAM16, CCNG2, NRSN2, PCSK4, H4C1, NUP155, PPP2R3B, GRIN3A, ACTBL2, TGFBR2, GRID1, LSM3, IFI6, URB2, AGO4, RENBP, DNM1, CCDC183, KLF12, SLCO5A1, KDM5B, FAM78B, NAV3, KMO, IL23A, SH2D1B, GOLGA6L4, RTN2, DYNC2H1, CARMIL3, ZNF391, HAS2, GAL3ST4, RAD51, SCN4B, ULBP2, ADGRF1, ADORA2A, CDC42EP5, ZWILCH, SUSD4, EGR2, CASZ1, PATJ, SLC5A2, HEY2, BDKRB2, OVGP1, KLHL24, TMEM106A, NREP, SH2D3C, IPO4, SLC29A4, FCGR2A, CECR2, HSPH1, ANKLE1, FAS, PHLDA3, NRXN2, FDFT1, IGFN1, GNG2, FGD3, GRAP2, NPR3, SHANK2, CAMK2D, PLA2R1, HDAC5, IFI44, CD226, CEMIP, ETV4, CPT1C, A2ML1, FNDC1, CACNA2D3, CTSO, AURKB, AUH, CDKL5, PCDHGC5, FANCI, ZFTA, WIPI1, CADM4, SMC2, CTH, PSMC3IP, BTBD9, TERT, NLGN3, MMRN1, SARDH, MOCOS, LRP1B, PLEKHN1, TTPA, TDO2, MCTP2, PCDHB7, SNPH, HIRIP3, KDM6B, H6PD, TMEM40, TCEA3, FNDC4, PARP2, PCSK9, LEPR, TRMT1, SLC22A17, TMEM61, WDR62, CIMIP2C, CASTOR2, CDC45, PRKCQ, FZD7, CALB1, S100A2, ERICH2, C19orf33, EED, SDCBP2, ADAM32, IFITM10, CHAF1A, CACNA1H, FANCG, PPP1R3E, C5orf34, CACNG6, GAL3ST1, SALL4, RAD54L, ACTA2, BACH2, ZBED6, C4BPB, PFAS, PCDHA7, CTNNAL1, GBP2, TGM1, TNFRSF10C, RNF125, TMEM253, MRPL24, CDKN2C, ST6GAL1, ALOX5, UST, KDR, DSC2, BCL6, ADAMTS16, SLC39A8, MAML2, MAMDC4, KLHDC8A, OSBPL10, HAUS2, JPH1, PSG9, LEMD1, HIPK2, DRICH1, ENPP2, KIRREL2, SERPINF1, CNTN2, MYBPC3, NUP43, EXO1, SRPX2, MEF2C, CENPW, EME1, KLRK1, SLC16A14, LYPD5, TMPRSS2, ERVMER34-1, PSMG4, H3C6, EOMES, OSBPL3, SELPLG, ZNF132, SIVA1, RGS3, NPW, KRTAP4-12, LRR1, MSTN, SGPP2, DNAH2, ZNF254, ALDH3A1, PHF21A, CHL1, PDZK1, TOMM5, TMEM225B, KRT4, MVD, KITLG, TBX5, NECTIN4, TFPI, GDF15, ARID5A, MEIS3, TUBA1A, CTXND2, SBSN, CEL, ITPR2, NOXO1, QPRT, MYO19, TMEM158, HLA-DOA, SERPINI1, FBXL20, TMEM94, DKK4, MTFR2, PPP1R3F, FZD3, MESP2, SIRT4, PAK1IP1, KLRC2, FOXQ1, ATP5MC1, SRCIN1, APC2, NUAK1, COL15A1, SMPD3, SLC16A2, LRRC26, TFDP2, RRM2, PCDH7, GRAMD1A, FZD9, GALNT4, IKBIP, GGN, LHFPL6, ARHGEF15, DHH, ENC1, SKIDA1, TMEM45B, FOSL1, GFPT2, PTPRN2, TTBK2, IDI1, P2RX7, SLPI, UBR7, CDK1, INHBB, PABIR2, SRM, TXN, NUDT1, ERBB4, CCDC34, MRM1, MAB21L4, DAPL1, FUT5, UBE2T, RTTN, OIP5, ZBTB25, TMEM169, EDN2, MYBL1, CYP24A1, DLX2, TNNT2, KCNQ1, NFATC4, PCNA, BOLA3, ASNS, CUBN, TMCC2, HASPIN, GSTM2, CACNA1E, GPA33, HIVEP3, GSTA4, PLA2G4A, DES, TRAPPC9, CPXM1, TMEM243, POTEC, PADI3, TSC22D3, TIMM8A, RRS1, ACTL8, ACOX2, GPRASP3, RAD51AP1, ISM1, PAM, NRG4, POLR3K, AIFM3, CREB3L1, CMYA5, GDA, PPP1R1B, KRTAP2-3, PUSL1, AQP3, RHOBTB1, CPNE7, AKAP13, MRPL11, SMYD3, PRKAR2B, HELLS, LACTB2, MTHFR, PA2G4, MELK, SLC1A2, PLAC8, CLCA2, TNFSF12-TNFSF13, NCMAP, SKIL, C11orf68, TRIP6, MCM4, PSTPIP2, NFIL3, EPHB6, CDKN1A, MMP11, KRT77, CALHM3, VPS9D1, LIPG, LIFR, ACCS, FER, IL13RA1, APH1B, MILR1, IDH1, CDCA7, KRT15, SLC38A2, FOXE3, ACVR2B, MDM2, PCDH19, AKAP12, GALNT14, GPD1, MT1X, FBXW10B, PNPLA5, RFC5, SHC2, CCL26, PNPLA3, SYNPO, PCLAF, AKR1C3, NR4A3, TK1, NUP85, MTFP1, RND2, CCBE1, MYO15A, COMMD4, TOMM40, SDC1, SCN4A, SLC9A9, CYP51A1, ATAD2, SLF1, TRPV1, FRMD3, DDX60, ASAP3, CEMIP2, RGS9, FLG2, UNC5CL, PPIH, GNG7, MUC2, CCSER1, SLC25A41, DCAF6, RDM1, FKBP1B, ZSCAN2, MEX3A, KLRC4, SLC25A37, KIF26B, FBXO6, PKMYT1, EDA2R, KCNJ10, FERMT1, CMBL, FYN, NMNAT1, MACC1, PDZD2, NOS2, ZNF827, BCAS3, QDPR, ADGRD1, CACNA2D2, SCN2A, GINS2, RAET1L, SLC7A10, NCALD, PREX1, KLRD1, COBLL1, RASA4B, PRKN, NLRP12, MYC, ANXA1, COMTD1, CNGB1, RFC2, BDH1, GATA2, DSN1, BAX, PSD3, NCAPH2, SORCS2, NGFR, POP5, SPC24, MKX, MT1F, PPM1L, HMGN2, CLCNKA, NRIP1, TEDC1, MMS22L, NATD1, ARK2C, GPR62, CACFD1, MROH7, TAGLN, BCS1L, SMIM38, TM4SF19, ANGPTL2, SACK1A, WFDC1, WDHD1, LAMA3, TAFA3, ARSG, CHST4, TRIP13, C20orf202, SOSTDC1, TSPAN9, HRK, CCDC102B, ATXN1, MYO7A, GLDN, TUBA1B, IRS1, MLLT3, P2RX1, CCNJL, LRATD2, BAHCC1, TIMP3, SPTLC3, CCNE2, ACTN2, KRTAP3-1, ESPNL, GPATCH4, TLR9, DDX21, TNFRSF10A, RNF128, ARSD, PRIMA1, MAGI1, CKLF, PRTN3, BRSK1, FLG, HS3ST5, IQGAP2, CMPK2, TMEM35B, CHAC2, MAPT, ANTXR1, NLRP4, ELF3, CCNE1, FAM117A, PDZD7, CENPH, OLFM2, SLC26A11, ADAMTS7, GNG13, PWWP3B, KCTD16, ACVRL1, OPN3, ALDH2, GABRE, CGNL1, NXF3, ADAMTSL2, TEKT3, KRT37, PTPN22, C3orf52, PAGE4, HK2, PTP4A3, ANXA9, NID1, SOCS3, RASGRP3, FAM78A, TLCD1, LGALS1, FBXO5, SH3RF2, RIBC2, ZNF804A, ITIH6, ATF7IP, IGSF1, QTRT1, PLK2, IGF2BP3, NCKAP5L, ZNF506, NOTUM, LPAR1, SAA1, ALDH1A2, TMEM141, LAGE3, SLC2A3, HSD17B7, KCNK9, NOP16, PROS1, GINS4, SPRY4, MUC7, PMFBP1, GAST, CENPP, FOXO4, COL18A1, MEGF9, NEURL1, NUPR1, CENPK, SPN, AKAP19, MPDZ, LPIN1, CSE1L, SAMD11, ASTN2, EGR1, EMP1, SH3GL3, DKK3, SLC38A5, KDM7A, ACVR2A, CIBAR2, DDT, TCTA, CEMP1, SAMD9L, ZNF789, MEGF6, TRIAP1, MLLT6, PSG1, PDE1C, SMIM14, EFCAB10, CILK1, LOC124902694, CENPO, ANKRD2, GPRIN2, PDGFA, KLHDC7A, CLSTN2, CCDC92, ATP12A, ISG20, TRPV6, DDIAS, C1QBP, GCNT4, C1QL4, UBE2C, SLC2A1, ISG15, HAPLN2, FAM111A, NKX2-1, MYOF, ABHD14B, MLEC, AMOT, PRRX1, FUOM, CCNJ, SFXN2, RGS5, DDX39A, PIK3R5, HES1, LTK, DPH2, THBS2, NKD1, RGL1, EPHA8, LIG1, ZBED2, NIPSNAP1, CFB, LGI3, TCP11L2, MCM10, CYP4F11, METTL1, ASIC1, GJB3, KLHL41, DNAJB4, SSH1, SIX2, PNRC1, XYLB, FOXD1, BMF, FAM222A, MGLL, DACT3, S100P, CYP4F3, NOVA2, COL3A1, LYZ, KNTC1, LMBR1L, CD4, MINDY4, FLRT3, PIF1, HCN4, FASN, PI3, ARRB1, TRIM73, HYPK, SEMA4C, SP5, POLH, CACNA1I, KRT5, CLMP, MACROD1, YPEL4, URB1, CRLF1, ISLR, COL26A1, RNASEH2A, OLFML3, DHCR7, NLRP5, FGF19, DHRS3, PMEL, INPP5J, SP9, SGK2, HERC6, CARNS1, DMRTC1, TMEM123, VGLL4, TREML2, TLR1, KL, CHCHD4, CAB39L, BEX4, TNFRSF19, AZGP1, SDF2L1, KRT34, LGR4, HOXB3, KRT86, STON1, SERHL2, SEMA6C, SPC25, OTUD7A, SYT7, COL11A2, CHD9NB, GEM, KCNN3, VIL1, ZNF488, CD37, UCP2, TM7SF3, NOX3, OAS1, PNPLA1, RAB44, GRIN3B, MGME1, OSBPL8, CLSPN, P2RX5, PARP10, NRXN1, PSG5, SOX4, NAAA, INKA2, IMPG2, METTL27, HLA-DOB, SLC43A3, LDLR, SLC6A16, CCN1, GPAT3, KRT80, PLGLB1, ERP27, CD33, GPM6A, NFE2, ANGPT2, PRICKLE1, FEN1, ST6GALNAC3, PRSS23, MAP3K12, DCLRE1A, HAUS7, ANK1, RADX, PCOLCE2, GAMT, CUZD1, SYT5, BRIP1, TANC2, ADAMTS2, RGS6, DACT1, WNT10A, SAT1, SLC7A7, CSNK2A3, HID1, MBD5, KIF21B, PLCXD2, CSTA, PROK1, PCDHB14, DONSON, ANO4, ZNF821, GMNN, VILL, GGT7, UBXN11, EIF4E1B, PCDH12, KLRC3, TGFBI, LRMDA, NAA38, SH2D2A, CCDC51, GRHL3, TRIM2, HPGD, GPR87, KLF7, PDLIM1, ZC3H11B, COL7A1, EPAS1, DHDH, KRT14, ABTB1, SLC7A8, GLYAT, AGPAT4, CAPN5, NFASC, STRC, DDB2, MS4A15, CD96, FAM25A, ALPK2, PRR15L, BAMBI, FRMPD1, METAP1D, ERMN, BANK1, ACSBG1, PRSS22, PPARG, PRXL2A, PLA2G4C, RAD51C, ABCG1, CST6, HOXC8, GREB1, RHOXF1, RMI2, INSYN1, CAVIN2, RASSF1, ATP8B4, TMTC2, SMCO4, DPYSL3, GUCY1A2, SIK2, COL6A3, UPK3B, SLC45A1, PODXL2, CTHRC1, TSACC, CRPPA, CYP26A1, NKAIN1, SPRED3, ITGB5, HAPLN1, RGPD3, PRELP, NEO1, NRP1, PTPRG, FXYD6, CTNNBIP1, BCL11B, SOX14, ZNF516, GJA1, TMEM107, CD22, CPA4, NPC1L1, RNF157, MCF2L, SLC26A7, TRPV4, NTHL1, EFR3B, MUC12, LIAS, ANXA8, CA14, SERPINA5, TMEM238, SPATA31A1, FOXM1, SPRY1, TBX2, VWF, SATB2, HABP2, NR3C1, AZIN2, ARID5B, SH3D19, DNAI3, TENT5C, BCL2L15, GRIN2B, CAMK1G, PCDHB9, PDE11A, EGR3, ACBD7, IQSEC3, POLR1G, KRT35, MAML3, ACTR3C, STC2, CEACAM21, HRNR, ATRX, NME1, MCTS2, SLC35A3, ARSI, TEDC2, BTG4, KIAA1549L, CD200, PAK5, SPNS3, CD24, B3GALT4, CLTB, RANBP1, THAP10, TONSL, PLA2G3, DNAH5, ACY3, RIN1, FBLN7, IQANK1, C3, FANCB, NCAPG, GJB4, CA5B, CCDC85A, TYMS, HBE1, PROM2, GPRIN3, MAP1LC3B2, FOXP2, TMEM132B, IGF1R, GJB1, ISCU, L3MBTL3, IGDCC3, MYPN, ANTXR2, SYNPR, PIGW, MTUS2, TUBB2B, IFT70B, ADAMTS4, RAB11FIP4, STRA6, SBK1, NR3C2, RCN1, VWA5B2, ESM1, ZC3H11C, ZFP36L2, PDE5A, KRT17, DHODH, SYT8, DUSP6, LRRC75B, EIF6, CLCNKB, S100A3, CEP72, ARHGEF25, PLEKHO1, SDR42E2, GPR161, COBL, TMEFF1, C15orf62, PPM1D, FZD2, CRIP1, ALDH1L2, STX11, PRKG1, IZUMO1R, GAL, GOLGA6C, MRTO4, MAPK15, ATOH8, KIF18B, GNAZ, GADD45B, KRT81, MMP7, FN1, CYS1, MORN5, GADD45GIP1, NOLC1, GJA3, ACAT2, RORA, GPR153, ATF3, COL4A5, H2AC18, TCF7L2, MACROD2, MRPL40, EDA, SYTL5, CACNA1G, DYNC2I2, SELENOP, S100A11, PCDHGB2, STAMBPL1, CORIN, MAL2, PLTP, ALDH8A1, PAQR6, PHLPP1, PCCA, RCC1, TMEM272, GPRASP1, SUSD2, CHST13, UPP1, DCLRE1B, BARD1, FAM131B, CCDC146, FAM216A, MAP2K6, TEFM, SLC40A1, AEN, RPH3A, HLA-DMB, FAT4, ZSWIM4, SLC25A19, SULT1A1, MAPKAPK3, SLC2A6, CDKN1C, SLC16A9, KCNB1, BDNF, STYXL2, TCOF1, GGT6, SNTB1, POLQ, HOXA3, NPM3, KNDC1, SORBS2, GSDME, MAN1C1, TUBB4A, PSTPIP1, MAPK4, IL17RD, RBM44, WDR90, TRIM22, MASP1, SLC13A5, PHOSPHO1, FARSB, NR4A2, PSG2, SPRY3, FANCD2, DYDC2, DHCR24, ICAM3, LAG3, GSN, FOXN3, BLM, SLC6A6, HDAC4, OXCT1, TTF2, TMEM265, DNALI1, EXOSC5, H3C10, NMU, MASTL
